Paper: PMC11787133
Source: Rummagene, which extracts columns of genes from supplementary tables. Genes are given as human symbols even where the study used another organism, and not in the table's order.

Column: 262_2024_3929_MOESM1_ESM.docx-0-Signatures
Genes (12): CXCL10, CCL5, CXCL13, CCL8, CCL2, CCL18, CCL21, CXCL11, CCL3, CCL4, CCL19, CXCL9

Column: 262_2024_3929_MOESM1_ESM.docx-0-Signatures_3
Genes (8): CXCL13, CD200, TIGIT, FBLN7, ICOS, PDCD1, SH2D1A, SGPP2

Column: 262_2024_3929_MOESM1_ESM.docx-0-Signatures_4
Genes (12): SAMD9L, RAB33A, IFNG, STAT1, CD38, RAB27A, CTLA4, CXCL9, IL12RB2, TNFRSF4, CCND2, SH2D2A

Column: 262_2024_3929_MOESM1_ESM.docx-0-Signatures_5
Genes (19): CXCR3, IRF4, MS4A1, CSF2, CCR5, TRAF6, IGSF6, IL2RA, IL1R2, CD38, CD40, GFI1, IL1R1, CCL20, IL10, CD4, STAT5A, CD5, SDC1

Column: 262_2024_3929_MOESM1_ESM.docx-0-Signatures_7
Genes (9): APOE, PTGDS, C1QA, CXCL12, LUM, C7, CD52, DERL3, PIM2

Column: 262_2024_3929_MOESM1_ESM.docx-0-Scores_1
Genes (19): HLA-DRB1, LAG3, STAT1, CXCR6, CCL5, HLA-E, CD8A, CMKLR1, CXCL9, CD276, IDO1, PSMB10, TIGIT, CD274, HLA-DQA1, PDCD1LG2, GRN, CD27, NKG7

Column: 262_2024_3929_MOESM1_ESM.docx-1-ACVR1
Genes (19): ATR, AKT2, AKT1, CCDC73, BRAF, CASP8, ARID1A, BCOR, CCND1, BRIP1, ARHGAP35, B2M, ATM, BRCA2, ARID1B, BRCA1, BMF, APC, ARID5B

Column: 262_2024_3929_MOESM1_ESM.docx-1-CCNE1
Genes (19): CREBBP, CDK10, CDKN2B, CHD4, CTCF, CD58, EGFR, CD274, CTNNB1, EIF1AX, DICER1, CDKN1A, CUX1, CDK12, CDKN1B, CD276, CDKN2A, CUL3, CHEK2

Column: 262_2024_3929_MOESM1_ESM.docx-1-EMSY
Genes (19): FOXA2, HLA-B, EP300, ERBB3, HLA-A, FGFR2, EPCAM, HNRNPA2B1, IFNGR1, FAT1, HLA-C, FGFR1, GNAS, ESRP1, FGFR3, FGFR4, FBXW7, ERBB2, HRAS

Column: 262_2024_3929_MOESM1_ESM.docx-1-IFNGR2
Genes (19): KDR, LZTR1, MED12, KMT2C, KIT, KMT2D, MLH1, JAK1, MLH3, MAP3K1, KRAS, LRP1B, MECOM, IGF1R, MSH3, KMT2B, MSH2, MAX, JAK2

Column: 262_2024_3929_MOESM1_ESM.docx-1-MSH6
Genes (19): NRAS, MYC, PDCD1LG2, NF1, MYCN, PAX8, NFE2L2, PALB2, MUTYH, PLXNB2, MYCL, MTOR, PIK3R2, NTRK1, PHACTR4, PBRM1, PIK3CA, PIK3R1, MUC4

Column: 262_2024_3929_MOESM1_ESM.docx-1-PMS1
Genes (19): RMC1, POLE, SMAD4, SMAD2, SIN3A, RASA1, RAD51D, RB1, RNF43, PPP2R1A, SHKBP1, RPL22, RRAS2, PTEN, PMS2, RAD51C, SMARCA4, POLD1, SETD1B

Column: 262_2024_3929_MOESM1_ESM.docx-1-SOS1
Genes (19): ZNF217, TGFBR2, TGFBR1, SPOP, TET2, TERT, SOX8, ZFHX3, TAP2, U2AF1, TAP1, ZBTB7B, SOX17, STAG2, TAF1, STK11, STAG1, TP53, STAT3
